Paper: PMC12036259
Gene lists read by software from the paper's tables and supplementary files (Rummagene). Names were converted to human gene symbols, whatever the organism studied; row order is not kept.

Column: 12864_2025_11452_MOESM1_ESM.xlsx-Supplementary_Table_S6-Unnamed_1
Genes (60): ABCB1, ADAM19, ADAMTS14, ANKS6, ANO6, BDH1, CACNB4, CDH18, CDKN2C, CEP170, CETP, CHGB, CMYA5, CTRL, DIO3, DMRT2, E2F8, EFHD2, EGFLAM, EYS, FGF12, FGF2, FKBP10, FLT3, FMN1, GPR137B, GPR65, HECTD2, IGF2BP3, IL18R1, IL21R, ITK, KIF23, KLHL14, LRRC10B, MADCAM1, MAP3K5, MFSD2B, MST1, NFASC, P2RX6, PGC, PHLDA1, PPARG, PTPRN2, RADIL, RASGRF2, RBPJ, RUNX2, SCN3B, SDCBP2, SNORC, SPATC1, ST3GAL2, TGFB2, TLE4, TMEM61, TMEM67, VIL1, WDR86
